Source: Rummagene, which extracts columns of genes from supplementary tables. Genes are given as human symbols even where the study used another organism, and not in the table's order.

Genes (76): RBM10 ELAVL1 NRDC RBFOX2 CIRBP RBM3 FBF1 SRRM4 ZFP36 TARDBP RBFOX1 YTHDC2 LIN28A PCF11 SRSF1 CDC73 HNRNPA1 AGO2 THOC2 RAI1 U2AF2 POU5F1 PTBP2 YY1 SRSF2 NOVA1 RBFOX3 APC CTR9 FAM120A SUPT5H YBX1 CELF4 NAB2 UPF1 NXF1 NOVA2 CPSF6 TAF15 LSM1 CELF2 SRSF4 FMR1 MBNL3 PAF1 CELF1 ENO1 USP6 NAP1L3 RTF1 EZH2 PFKFB3 SRSF3 SRSF7 TRIM24 CREBBP MBNL1 MBNL2 FUS LEO1 SKIC2 SUPT6H PABPC1 NCBP2 PTBP1 GBP2 EPHB3 MSI2 CDK9 XRN1 HNRNPR SETD2 WDR82 POLR2B CEBPD DOT1L
Column: sj-xlsx-1-evb-10.1177_11769343231212075.xlsx-Table_3-RBP
Caption: sj-xlsx-1-evb-10.1177_11769343231212075 – Supplemental material for Toward a Better Understanding of G4 Evolution in the 3 Living Kingdoms  Click here for additional data file

Genes (147): AATF SRSF9 CPSF6 BUD13 TIAL1 APOBEC3C SAFB2 SSB SDAD1 YWHAG DDX21 PCBP2 SUPV3L1 SLTM MATR3 KHDRBS1 ZRANB2 DDX52 TAF15 EFTUD2 WDR3 U2AF2 RBFOX2 PRPF4 FAM120A DROSHA AQR CDC40 NIP7 TARDBP IGF2BP3 AKAP1 XRCC6 RBM22 SMNDC1 DDX59 GRWD1 NOLC1 STAU2 PUS1 SRSF1 LSM11 FKBP4 RPS3 NKRF AGGF1 DDX6 NOL12 DKC1 HNRNPM NPM1 FASTKD4 LARP7 IGF2BP1 MTPAP DDX24 NSUN2 ZC3H11A GEMIN5 PABPC4 TRA2A PTBP1 UTP3 EIF3H BCCIP PPIL4 DHX30 DDX51 SLBP PPIG CSTF2T LIN28B LARP4 U2AF1 WRN ZC3H8 EIF3G ZNF622 AARS1 XRN2 UTP18 SUGP2 RPS11 HNRNPK FMR1 PUM1 PHF6 FXR1 RO60 EXOSC5 DDX42 KHSRP ZNF800 ABCF1 EWSR1 SF3B4 QKI PUM2 NIPBL EIF3D XPO5 POLR2G FXR2 HNRNPL METAP2 SBDS DDX55 PCBP1 DGCR8 GNL3 YBX3 PRPF8 HNRNPUL1 SAFB GRSF1 CPEB4 SND1 HLTF FUBP3 UPF1 AKAP8L SF3B1 RBM5 PABPN1 SRSF7 WDR43 SUB1 SERBP1 GTF2F1 FASTKD2 SFPQ DDX3X CSTF2 FTO FUS GPKOW IGF2BP2 G3BP1 SF3A3 ILF3 NCBP2 NONO UCHL5 BCLAF1 RBM15 TIA1 EIF4G2
Column: sj-xlsx-1-evb-10.1177_11769343231212075.xlsx-Table_4-RBP
Caption: sj-xlsx-1-evb-10.1177_11769343231212075 – Supplemental material for Toward a Better Understanding of G4 Evolution in the 3 Living Kingdoms  Click here for additional data file

Paper: PMC10693206
